Gene lists read by software from the paper's tables and supplementary files (Rummagene). Names were converted to human gene symbols, whatever the organism studied; row order is not kept.

Genes (24): TPM1 ERBB2 AKAP12 EGFR UIMC1 LMNA TOM1 MYO1E EPS15 UBA1 ANXA2 NAP1L1 SLC4A7 MYH9 RAD18 TRIM28 EPS15L1 APPL1 FLNA HUWE1 RAB7A HSPD1 CAV1 EIF3B
Column: v1.xml-Table_1-Unnamed_0

Paper: PMC7618131
